Gene lists read by software from the paper's tables and supplementary files (Rummagene). Names were converted to human gene symbols, whatever the organism studied; row order is not kept.

Genes (209): ACKR1, ACSL1, ADAM17, ADM5, ADRB3, AKAP13, ANO5, ANOS1, ANTXR2, AOC2, AP2A1, AQP11, ASB5, ASCC2, ATP1A1, ATP2A3, ATP7B, B3GALT6, BAP1, BCL3, C5AR2, CA5A, CA5B, CA8, CALCOCO2, CAPG, CCDC134, CCDC6, CD55, CDADC1, CDH2, CEMIP2, CFD, CHP1, CIRBP, CITED1, CLCN1, CMTM6, CNNM3, CPSF4, CREB5, CSMD3, CSRNP3, CST9L, CXADR, DCHS2, DDIT4L, DEPP1, DERL3, DGKQ, DISP1, DLG4, DNAJA2, DNAJB2, ECPAS, ELK1, ELL2, ELOVL5, EMID1, EML6, ENPP2, ERCC2, ERN1, FAABTP, FAM110B, FAM110D, FAM43A, FAT1, FBXO32, FKRP, FMO2, FOSL2, FREM2, FSHR, FTO, FZD5, GALNT5, GCC1, GCLC, GCNT4, GNAL, GORASP1, GPC4, GPR63, GPRASP2, GPRIN3, GRAMD4, GRIN2C, HACD3, HACD4, HECW2, HIPK2, HNF4A, HSD3B7, IL10RA, IRAG1, JAM2, KCNC4, KIF5C, KLHL21, KLHL26, LAT2, LPIN3, LRG1, LRIG1, LRRK2, LTF, LZTS2, MAP3K14, MAP3K9, MARCHF6, ME3, MED15, MIEF2, MOSPD2, MRC2, MRTFB, MSI1, MYO1D, MYRFL, NAB2, NFIL3, NHSL2, NTRK1, OLFML2B, PACSIN1, PANK3, PAQR3, PCSK1N, PDK4, PELI3, PGPEP1, PHEX, PIGG, PIM2, PLD5, PLEKHM3, PLVAP, PPP1R26, PRKAA2, PSD3, PURA, QSOX1, RAB30, RAB31, RASEF, REEP1, RELB, RGL2, RNF144B, RNF149, RUBCN, RUSF1, SBNO2, SCYL1, SDC4, SEMA5A, SERTAD1, SH2D6, SHISA7, SLC11A2, SLC17A9, SLC29A3, SLC2A9, SLC31A1, SLC31A2, SLC3A2, SNPH, SORBS2, SORT1, SPRYD3, SSTR1, STX3, SYNPR, SYT12, SYVN1, TAF4B, TAFA2, TBL2, TESK2, TGFB1, THBD, TIPARP, TMEM250, TMEM61, TMEM65, TNFRSF11B, TNFRSF18, TNFRSF4, TP53INP1, TPBG, TRIM63, TRPC4, TTC9, TXNL4B, TYW2, UBE2N, USP13, VASH1, VEGFC, VIPR2, WDFY4, WHR1, XK, ZC3H12A, ZFYVE27, ZHX2, ZNF689, ZSWIM4
Column: 12864_2017_4084_MOESM3_ESM.xlsx-2_DOWNREGULATED-Unnamed_1; 12864_2017_4084_MOESM3_ESM.xlsx-4_DOWNREGULATED-Unnamed_1

Genes (199): ACKR1, ACSL1, ADAM17, ADM5, AKAP13, ANO5, ANOS1, ANTXR2, AOC2, AP2A1, AQP11, ASB5, ASCC2, ATP1A1, ATP2A3, ATP7B, B3GALT6, BAP1, BCL3, C5AR2, CA5A, CA5B, CALCOCO2, CAPG, CCDC134, CCDC6, CD55, CDADC1, CFD, CHP1, CIRBP, CITED1, CMTM6, CNNM3, CPSF4, CREB5, CSMD3, CSRNP3, CST9L, CXADR, DCHS2, DDIT4L, DEPP1, DERL3, DGKQ, DISP1, DLG4, DNAJA2, DNAJB2, ECPAS, ELK1, ELL2, ELOVL5, EMID1, EML6, ENPP2, ERCC2, ERN1, FAABTP, FAM110B, FAM110D, FAM43A, FAT1, FBXO32, FKRP, FMO2, FOSL2, FREM2, FSHR, FTO, FZD5, GALNT5, GCC1, GCLC, GCNT4, GNAL, GORASP1, GPC4, GPR63, GPRASP2, GPRIN3, GRAMD4, GRIN2C, HACD3, HACD4, HECW2, HIPK2, HNF4A, HSD3B7, IL10RA, IRAG1, JAM2, KCNC4, KIF5C, KLHL21, KLHL26, LAT2, LPIN3, LRG1, LRIG1, LRRK2, LZTS2, MAP3K14, MAP3K9, MARCHF6, ME3, MED15, MIEF2, MOSPD2, MRC2, MRTFB, MSI1, MYO1D, MYRFL, NAB2, NFIL3, NHSL2, NTRK1, OLFML2B, PACSIN1, PANK3, PAQR3, PCSK1N, PDK4, PELI3, PGPEP1, PHEX, PIGG, PIM2, PLD5, PLEKHM3, PLVAP, PPP1R26, PRKAA2, PSD3, PURA, QSOX1, RAB30, RAB31, RASEF, REEP1, RELB, RGL2, RNF144B, RNF149, RUBCN, RUSF1, SBNO2, SCYL1, SDC4, SEMA5A, SERTAD1, SH2D6, SHISA7, SLC11A2, SLC17A9, SLC29A3, SLC2A9, SLC31A1, SLC31A2, SLC3A2, SNPH, SORBS2, SORT1, SPRYD3, STX3, SYNPR, SYT12, SYVN1, TAF4B, TAFA2, TBL2, TESK2, TIPARP, TMEM250, TMEM61, TMEM65, TNFRSF11B, TNFRSF18, TNFRSF4, TP53INP1, TPBG, TRIM63, TRPC4, TTC9, TXNL4B, TYW2, USP13, VASH1, VEGFC, VIPR2, WDFY4, WHR1, XK, ZC3H12A, ZFYVE27, ZHX2, ZNF689, ZSWIM4
Column: 12864_2017_4084_MOESM3_ESM.xlsx-2_DOWNREGULATED-Unnamed_3; 12864_2017_4084_MOESM3_ESM.xlsx-4_DOWNREGULATED-Unnamed_3

Paper: PMC5618722 (part 5 of 5)
